Paper: PMC12135885
Source: Rummagene, which extracts columns of genes from supplementary tables. Genes are given as human symbols even where the study used another organism, and not in the table's order.

Column: CTS-18-e70255.nxml-TABLE_1-Gene
Genes (16): HTR1B, CYP2C19, CREB1, SLC6A2, FKBP5, BDNF, TPH2, TPH1, COMT, CYP2D6, SLC6A4, HTR1A, GNB3, MAOA, HTR2A, ABCB1

Column: CTS-18-e70255.nxml-TABLE_3-Gene
Genes (15): HTR2A, MTHFR, CYP2B6, CYP2C9, COMT, CYP3A5, VKORC1, CYP3A4, OPRM1, CYP1A2, HTR2C, CYP2C19, SLCO1B1, DRD2, CYP2D6
